Paper: PMC9041832
Gene lists read by software from the paper's tables and supplementary files (Rummagene). Names were converted to human gene symbols, whatever the organism studied; row order is not kept.

Column: pmed.1003972.s013.docx-0-Beta_cell_dysfunction_polygenic_score
Caption: Genetic variants to compute these polygenic scores and their respective weights are detailed in **S2 Table**  Characteristics of genetic variants used to build the 5 different pathway-specific polygenic scores.(DOCX)  Click here for additional data file
Genes (54): ABO, ACSL1, ADAMTS9, ADCY5, ANK1, ANKRD55, AP3S2, ARAP1, ARL15, C17orf58, C2CD4A, CCND2, CDKAL1, CILP2, CMIP, CTRB2, DUSP8, FAF1, FTO, GCKR, GIP, GIPR, GLIS3, GLP2R, GRB14, HHEX, HNF1A, HNF1B, HNF4A, HSD17B12, IGF2BP2, IRS1, KCNJ11, KIF9, KLF14, LPL, LYPLAL1, MACF1, MC4R, MPHOSPH9, MTNR1B, NRXN3, PNPLA3, POU5F1, PPARG, PRC1, RBMS1, SLC30A8, SPRY2, TCF7L2, TLE4, UBE2E2, ZBED3, ZHX3
